Paper: PMC8886244
Source: Rummagene, which extracts columns of genes from supplementary tables. Genes are given as human symbols even where the study used another organism, and not in the table's order.

Column: DataSheet1.docx-0-DEGs_in_Mm_and_Mf
Caption: Click here for additional data file
Genes (9): TIFA, TANK, DDX60, NMI, ALPK1, TLR2, CTSK, RSAD2, IFIH1

Column: DataSheet1.docx-0-DEGs_in_Mm_and_Mf_1
Caption: Click here for additional data file
Genes (9): RIGI, NFKBIA, PIK3AP1, UBE2D1, TLR4, TBK1, RIPK2, UBC, IRF7

Column: DataSheet1.docx-0-DEGs_in_Mm_and_Mf_2
Caption: Click here for additional data file
Genes (9): HAVCR2, XIAP, TLR3, CAV1, LY96, FLOT1, IRF1, TICAM2, TNFAIP3

Column: DataSheet1.docx-0-DEGs_in_Mm_and_Mf_3
Caption: Click here for additional data file
Genes (9): RIOK3, NOD2, LILRA2, DHX58, CD300A, TICAM1, IFI35, ITGAM, NR1D1

Column: DataSheet1.docx-0-DRGs_Mm_vs_Mf
Caption: Click here for additional data file
Genes (9): IRAK2, LACC1, FFAR2, CD36, EPG5, BIRC2, CD300A, CAV1, LTF

Column: DataSheet1.docx-0-DRGs_Mm_vs_Mf_1
Caption: Click here for additional data file
Genes (9): RPS27A, NLRP6, PELI1, TLR5, NR1H3, SLC46A2, SLC15A4, SLC15A3, TNIP3

Column: DataSheet1.docx-1-Genes
Caption: Click here for additional data file
Genes (11): SGO2, TGFA, NEK6, BRCA2, PSMD14, SPC25, TACC1, CCNA2, CENPE, FBXL22, PSMA6

Column: DataSheet1.docx-1-Genes_1
Caption: Click here for additional data file
Genes (11): IL12B, BIRC3, RAD54B, AUNIP, RGS2, GADD45B, PLD6, KLHL42, SASS6, NUP43, RMI1

Column: DataSheet1.docx-1-Genes_2
Caption: Click here for additional data file
Genes (11): PAIP1, CHAC2, HBS1L, TMEM33, EIF5A2, MRPL42, SRP9, MRPL33, CLN5, MRPL35, DDX6

Column: DataSheet1.docx-1-Genes_3
Caption: Click here for additional data file
Genes (11): CEP97, ORC5, CENPK, HMMR, PBK, CDKN2B, IFNG, SKA1, CNEP1R1, USP3, PHLDA1

Column: DataSheet1.docx-1-Genes_4
Caption: Click here for additional data file
Genes (11): CXCL6, IL15, NT5E, S100A12, VEGFA, CD160, IER3, MGST2, ATP7A, SLC38A2, SLC7A11

Column: DataSheet1.docx-1-Genes_5
Caption: Click here for additional data file
Genes (11): ITGB1BP1, ERI1, DARS1, TRDMT1, FBXL13, MME, ACOT13, LYVE1, AMN1, FBXO33, ZYG11B
